Paper: PMC11150407 (part 36 of 37)
Gene lists read by software from the paper's tables and supplementary files (Rummagene). Names were converted to human gene symbols, whatever the organism studied; row order is not kept.

Column: 41467_2024_48953_MOESM6_ESM.xlsx-Table_S3-5-Unnamed_847
Genes (6): CDIPT, HELZ2, HLA-G, OR2B6, OR2D3, UCK1

Column: 41467_2024_48953_MOESM6_ESM.xlsx-Table_S3-5-Unnamed_848
Genes (6): ADSS1, H3C1, HLA-E, NOS2, OR2D2, RGS20

Column: 41467_2024_48953_MOESM6_ESM.xlsx-Table_S3-5-Unnamed_849
Genes (5): GHSR, LALBA, NPY1R, RPS18, VASP

Column: 41467_2024_48953_MOESM6_ESM.xlsx-Table_S3-5-Unnamed_850
Genes (5): HLA-F, NOSTRIN, OCRL, PDE8A, RPS17

Column: 41467_2024_48953_MOESM6_ESM.xlsx-Table_S3-5-Unnamed_851
Genes (5): HPD, MATK, OR4F6, RAET1E, RPS19

Column: 41467_2024_48953_MOESM6_ESM.xlsx-Table_S3-5-Unnamed_853
Genes (5): ARHGAP28, CSTF2, IL1RN, LIPC, OR2B3

Column: 41467_2024_48953_MOESM6_ESM.xlsx-Table_S3-5-Unnamed_854
Genes (5): AAAS, ARHGAP26, CSTF1, OR4F5, TXN

Column: 41467_2024_48953_MOESM6_ESM.xlsx-Table_S3-5-Unnamed_855
Genes (5): ARHGAP25, IFIT2, IL4I1, OR10K2, RPS10

Column: 41467_2024_48953_MOESM6_ESM.xlsx-Table_S3-5-Unnamed_856
Genes (5): ARHGAP24, CYB5R3, IFIT1, OR2B2, RPS12

Column: 41467_2024_48953_MOESM6_ESM.xlsx-Table_S3-5-Unnamed_858
Genes (5): ARHGAP31, INPP5D, LIPF, OPN5, RPS14

Column: 41467_2024_48953_MOESM6_ESM.xlsx-Table_S3-5-Unnamed_859
Genes (5): ARHGAP30, CD79B, LIPE, OR4F3, RPS13

Column: 41467_2024_48953_MOESM6_ESM.xlsx-Table_S3-5-Unnamed_860
Genes (5): APLNR, CD79A, CYP2B6, NFX1, OPN4

Column: 41467_2024_48953_MOESM6_ESM.xlsx-Table_S3-5-Unnamed_861
Genes (5): KIFAP3, OR2C3, SNU13, TDO2, WNT3A

Column: 41467_2024_48953_MOESM6_ESM.xlsx-Table_S3-5-Unnamed_862
Genes (5): NAPRT, OR2C1, OR6J1, SKP1, TRAM1

Column: 41467_2024_48953_MOESM6_ESM.xlsx-Table_S3-5-Unnamed_863
Genes (5): ARHGAP39, MT-CO3, OR10K1, PCF11, SKP2

Column: 41467_2024_48953_MOESM6_ESM.xlsx-Table_S3-5-Unnamed_864
Genes (5): ARHGAP36, LILRB1, MT-CO2, NMUR2, SEC61G

Column: 41467_2024_48953_MOESM6_ESM.xlsx-Table_S3-5-Unnamed_866
Genes (5): ARHGAP35, LILRB2, MT-CO1, OR2A5, RANBP2

Column: 41467_2024_48953_MOESM6_ESM.xlsx-Table_S3-5-Unnamed_867
Genes (5): ARHGAP44, METTL3, OR2A4, PDCD1LG2, XYLB

Column: 41467_2024_48953_MOESM6_ESM.xlsx-Table_S3-5-Unnamed_869
Genes (5): CS, KISS1R, LILRB3, OR10J1, PARP1

Column: 41467_2024_48953_MOESM6_ESM.xlsx-Table_S3-5-Unnamed_871
Genes (5): LILRB4, NR6A1, OR2B6, PIGF, WNT2B

Column: 41467_2024_48953_MOESM6_ESM.xlsx-Table_S3-5-Unnamed_872
Genes (5): BHMT, GHSR, OR4E2, SPCS3, VAV1

Column: 41467_2024_48953_MOESM6_ESM.xlsx-Table_S3-5-Unnamed_873
Genes (5): LILRB5, OR10J4, OR4F6, PIGB, SPCS2

Column: 41467_2024_48953_MOESM6_ESM.xlsx-Table_S3-5-Unnamed_875
Genes (5): OR2B3, OR4E1, PIGL, SPCS1, TLR1

Column: 41467_2024_48953_MOESM6_ESM.xlsx-Table_S3-5-Unnamed_876
Genes (5): C5AR1, HNRNPH2, OR4F5, PIGK, TLR9

Column: 41467_2024_48953_MOESM6_ESM.xlsx-Table_S3-5-Unnamed_877
Genes (5): OR10K2, PIGN, PMCH, TLR8, ZNF2

Column: 41467_2024_48953_MOESM6_ESM.xlsx-Table_S3-5-Unnamed_880
Genes (5): ARF3, C5AR2, NUP42, OPN5, TLR5

Column: 41467_2024_48953_MOESM6_ESM.xlsx-Table_S3-5-Unnamed_881
Genes (5): ARF1, ATP6V0C, NTS, TLR4, ZNF354A

Column: 41467_2024_48953_MOESM6_ESM.xlsx-Table_S3-5-Unnamed_882
Genes (5): ACAT1, NUP58, OR4F3, OR52B6, RAB7A

Column: 41467_2024_48953_MOESM6_ESM.xlsx-Table_S3-5-Unnamed_883
Genes (5): ATP6V0B, DCP2, IQGAP1, OR4D9, TLR3

Column: 41467_2024_48953_MOESM6_ESM.xlsx-Table_S3-5-Unnamed_884
Genes (5): DET1, OAZ1, OPN4, OR52B4, ZNF354C

Column: 41467_2024_48953_MOESM6_ESM.xlsx-Table_S3-5-Unnamed_885
Genes (5): ARHGAP45, OAZ2, OR4D6, PRL, XPO1

Column: 41467_2024_48953_MOESM6_ESM.xlsx-Table_S3-5-Unnamed_886
Genes (5): ESR1, OAZ3, OR4D5, RPL18A, SEC61G

Column: 41467_2024_48953_MOESM6_ESM.xlsx-Table_S3-5-Unnamed_887
Genes (5): ACAT2, NPY5R, OR10K1, SEC61B, XPO5

Column: 41467_2024_48953_MOESM6_ESM.xlsx-Table_S3-5-Unnamed_888
Genes (5): ARHGAP12, DCPS, EXTL1, FADD, OR52I2

Column: 41467_2024_48953_MOESM6_ESM.xlsx-Table_S3-5-Unnamed_889
Genes (5): ARHGAP10, CPSF7, HSD11B2, OR2H2, SPTBN2

Column: 41467_2024_48953_MOESM6_ESM.xlsx-Table_S3-5-Unnamed_890
Genes (5): CPSF2, EXTL3, HGS, OR10Q1, RANBP2

Column: 41467_2024_48953_MOESM6_ESM.xlsx-Table_S3-5-Unnamed_891
Genes (5): COL6A1, CPSF1, HCK, OR2H1, UGT8

Column: 41467_2024_48953_MOESM6_ESM.xlsx-Table_S3-5-Unnamed_892
Genes (5): COL6A3, CPSF3, HAO2, OPRM1, PPP2CA

Column: 41467_2024_48953_MOESM6_ESM.xlsx-Table_S3-5-Unnamed_893
Genes (5): ALYREF, COL6A2, HAO1, OR4L1, TRIP12

Column: 41467_2024_48953_MOESM6_ESM.xlsx-Table_S3-5-Unnamed_894
Genes (5): FGFR1, HSD11B1, PPP2R5D, SAA1, TARBP2

Column: 41467_2024_48953_MOESM6_ESM.xlsx-Table_S3-5-Unnamed_895
Genes (5): CD40LG, COL6A5, ELOVL1, OR52I1, TBL1XR1

Column: 41467_2024_48953_MOESM6_ESM.xlsx-Table_S3-5-Unnamed_896
Genes (5): ELOVL2, FAU, NMUR2, NUP42, OR6P1

Column: 41467_2024_48953_MOESM6_ESM.xlsx-Table_S3-5-Unnamed_897
Genes (5): MDH2, NMUR1, PYY, SIPA1, ZFP36L1

Column: 41467_2024_48953_MOESM6_ESM.xlsx-Table_S3-5-Unnamed_898
Genes (5): AADAT, COL6A6, NUP58, WNT16, ZNF3

Column: 41467_2024_48953_MOESM6_ESM.xlsx-Table_S3-5-Unnamed_899
Genes (5): EFTUD2, ELOVL5, FGFR4, IFNA6, KISS1

Column: 41467_2024_48953_MOESM6_ESM.xlsx-Table_S3-5-Unnamed_900
Genes (5): ARG1, C1QC, H2AC4, OR2A5, PDE3B

Column: 41467_2024_48953_MOESM6_ESM.xlsx-Table_S3-5-Unnamed_901
Genes (5): ELOVL6, FGFR3, H2AC7, IFNA5, PDE3A

Column: 41467_2024_48953_MOESM6_ESM.xlsx-Table_S3-5-Unnamed_902
Genes (5): ARG2, C1QB, CXCL8, H2AC6, OR2A4

Column: 41467_2024_48953_MOESM6_ESM.xlsx-Table_S3-5-Unnamed_903
Genes (5): C1QA, FGFR2, OR2G6, PGAM1, SMAD3

Column: 41467_2024_48953_MOESM6_ESM.xlsx-Table_S3-5-Unnamed_904
Genes (5): CXCL9, IFNA8, OR2A2, PGAM2, SMAD2

Column: 41467_2024_48953_MOESM6_ESM.xlsx-Table_S3-5-Unnamed_905
Genes (5): ATP6V1A, ELOVL3, IFNA7, OR52H1, SMAD4

Column: 41467_2024_48953_MOESM6_ESM.xlsx-Table_S3-5-Unnamed_906
Genes (5): ELOVL4, ESR1, IFNA2, NPY4R, OR10J1

Column: 41467_2024_48953_MOESM6_ESM.xlsx-Table_S3-5-Unnamed_907
Genes (5): ELOVL7, IFNA1, OR2A1, OR4K5, SMAD7

Column: 41467_2024_48953_MOESM6_ESM.xlsx-Table_S3-5-Unnamed_908
Genes (5): ATP6V1D, EIF2S3, FABP4, IFNA4, OR2G3

Column: 41467_2024_48953_MOESM6_ESM.xlsx-Table_S3-5-Unnamed_909
Genes (5): BDH2, EIF2S2, OR2G2, OR4E2, WAS

Column: 41467_2024_48953_MOESM6_ESM.xlsx-Table_S3-5-Unnamed_910
Genes (5): ESR2, FABP6, GLP1R, LILRA1, OR10J4

Column: 41467_2024_48953_MOESM6_ESM.xlsx-Table_S3-5-Unnamed_912
Genes (5): H2BC21, IFNB1, OR4E1, OR4K2, PGAM4

Column: 41467_2024_48953_MOESM6_ESM.xlsx-Table_S3-5-Unnamed_913
Genes (5): C5AR1, DLD, HRAS, OR4K1, PRPF6

Column: 41467_2024_48953_MOESM6_ESM.xlsx-Table_S3-5-Unnamed_914
Genes (5): CXCL2, CYP2E1, ICOSLG, NR4A3, OR10J5

Column: 41467_2024_48953_MOESM6_ESM.xlsx-Table_S3-5-Unnamed_915
Genes (5): C5AR2, FABP1, NR4A2, OPRL1, TSC2

Column: 41467_2024_48953_MOESM6_ESM.xlsx-Table_S3-5-Unnamed_916
Genes (5): ARHGAP19, CAPZA2, CXCL1, PIGT, PRPF8

Column: 41467_2024_48953_MOESM6_ESM.xlsx-Table_S3-5-Unnamed_917
Genes (5): ARHGAP18, CAPZA1, OR10P1, PIGS, PRPF4

Column: 41467_2024_48953_MOESM6_ESM.xlsx-Table_S3-5-Unnamed_918
Genes (5): ARHGAP17, FH, KLRD1, OR2T35, SRPRB

Column: 41467_2024_48953_MOESM6_ESM.xlsx-Table_S3-5-Unnamed_919
Genes (5): ARHGAP15, NR4A1, PDE11A, PIGV, ULBP1

Column: 41467_2024_48953_MOESM6_ESM.xlsx-Table_S3-5-Unnamed_920
Genes (5): CXCL3, NTS, PIGU, UBC, ULBP3

Column: 41467_2024_48953_MOESM6_ESM.xlsx-Table_S3-5-Unnamed_921
Genes (5): HEXA, NR4A1, OR8S1, UBB, ULBP2

Column: 41467_2024_48953_MOESM6_ESM.xlsx-Table_S3-5-Unnamed_922
Genes (5): ARHGAP22, DARS1, OR2T33, PIGP, PVR

Column: 41467_2024_48953_MOESM6_ESM.xlsx-Table_S3-5-Unnamed_923
Genes (5): ARHGAP20, CXCL6, IFI6, PIGO, POU2F1

Column: 41467_2024_48953_MOESM6_ESM.xlsx-Table_S3-5-Unnamed_924
Genes (5): CXCL5, NCAN, NLRP3, OR4D9, SMURF2

Column: 41467_2024_48953_MOESM6_ESM.xlsx-Table_S3-5-Unnamed_925
Genes (5): ATP6V1F, CBX3, NLRP1, OR2T34, QPRT

Column: 41467_2024_48953_MOESM6_ESM.xlsx-Table_S3-5-Unnamed_926
Genes (5): HEXB, HRH2, HSPA8, OR4D6, PDIA3

Column: 41467_2024_48953_MOESM6_ESM.xlsx-Table_S3-5-Unnamed_927
Genes (5): ATP6V1H, HGF, PIGQ, RPS3A, WNT11

Column: 41467_2024_48953_MOESM6_ESM.xlsx-Table_S3-5-Unnamed_928
Genes (5): HRH1, OR4D5, PIGX, RAP1GAP2, RBL1

Column: 41467_2024_48953_MOESM6_ESM.xlsx-Table_S3-5-Unnamed_930
Genes (5): HRH4, MAVS, NPY5R, PTGS1, ZNF195

Column: 41467_2024_48953_MOESM6_ESM.xlsx-Table_S3-5-Unnamed_931
Genes (5): HRH3, NR2C1, OR2H2, PIGY, SELL

Column: 41467_2024_48953_MOESM6_ESM.xlsx-Table_S3-5-Unnamed_932
Genes (5): ARAP3, ELAVL1, MCF2L, NSDHL, SAE1

Column: 41467_2024_48953_MOESM6_ESM.xlsx-Table_S3-5-Unnamed_934
Genes (5): HSPB1, MDH1, OR2H1, PDE4C, SH3KBP1

Column: 41467_2024_48953_MOESM6_ESM.xlsx-Table_S3-5-Unnamed_935
Genes (5): AGER, AXIN1, GC, PDE4B, SNAPC2

Column: 41467_2024_48953_MOESM6_ESM.xlsx-Table_S3-5-Unnamed_936
Genes (5): ARAP1, BDKRB2, CSF2RA, CYP2F1, SNAPC3

Column: 41467_2024_48953_MOESM6_ESM.xlsx-Table_S3-5-Unnamed_937
Genes (5): CSF2RB, GK, OPRM1, PDE4A, SNAPC4

Column: 41467_2024_48953_MOESM6_ESM.xlsx-Table_S3-5-Unnamed_938
Genes (5): NR4A1, OR2T29, OR4L1, SNAPC5, UGT1A10

Column: 41467_2024_48953_MOESM6_ESM.xlsx-Table_S3-5-Unnamed_939
Genes (5): ARAP2, IDUA, OR2T27, SNAPC1, UBC

Column: 41467_2024_48953_MOESM6_ESM.xlsx-Table_S3-5-Unnamed_940
Genes (5): AKR1D1, DNM1, PTGIR, UBB, ZNF286A

Column: 41467_2024_48953_MOESM6_ESM.xlsx-Table_S3-5-Unnamed_941
Genes (5): CCN2, DNM2, KLRC1, OR2F2, ZNF189

Column: 41467_2024_48953_MOESM6_ESM.xlsx-Table_S3-5-Unnamed_942
Genes (5): DNM3, GLP2R, H2AZ1, HPGDS, HSPA5

Column: 41467_2024_48953_MOESM6_ESM.xlsx-Table_S3-5-Unnamed_943
Genes (5): H2AC14, KISS1, PIPOX, SMURF2, UTS2R

Column: 41467_2024_48953_MOESM6_ESM.xlsx-Table_S3-5-Unnamed_944
Genes (5): HAS2, NFKBIA, OR2F1, SMURF1, ZNF184

Column: 41467_2024_48953_MOESM6_ESM.xlsx-Table_S3-5-Unnamed_945
Genes (5): FES, H2AX, HAS1, PDE4D, PPP2R5C

Column: 41467_2024_48953_MOESM6_ESM.xlsx-Table_S3-5-Unnamed_946
Genes (5): FER, HAS3, OPRK1, PPP2R5B, ZNF180

Column: 41467_2024_48953_MOESM6_ESM.xlsx-Table_S3-5-Unnamed_947
Genes (5): AKT1S1, GOT2, H2BC1, OR6N2, PPP2R5E

Column: 41467_2024_48953_MOESM6_ESM.xlsx-Table_S3-5-Unnamed_948
Genes (5): BMPR1A, GOT1, H2BC9, OR6N1, PPP2R5D

Column: 41467_2024_48953_MOESM6_ESM.xlsx-Table_S3-5-Unnamed_949
Genes (5): B3GALT5, BMPR1B, OAS1, RBMX, TIAM1

Column: 41467_2024_48953_MOESM6_ESM.xlsx-Table_S3-5-Unnamed_951
Genes (5): B3GALT6, B4GALT1, DNM1, H2BC3, POMC

Column: 41467_2024_48953_MOESM6_ESM.xlsx-Table_S3-5-Unnamed_952
Genes (5): DDOST, H2BC5, OR2G6, PPP2R5A, TIAM2

Column: 41467_2024_48953_MOESM6_ESM.xlsx-Table_S3-5-Unnamed_953
Genes (5): CXCL9, DNM2, GGCT, H2BC17, PDE10A

Column: 41467_2024_48953_MOESM6_ESM.xlsx-Table_S3-5-Unnamed_956
Genes (5): H2BC12, NFKBIA, OR4K5, RGS10, ST6GALNAC4

Column: 41467_2024_48953_MOESM6_ESM.xlsx-Table_S3-5-Unnamed_957
Genes (5): OAS2, OR2G3, RGS12, ST6GALNAC5, THRB

Column: 41467_2024_48953_MOESM6_ESM.xlsx-Table_S3-5-Unnamed_959
Genes (5): AKT1S1, H2BC11, MLNR, OR2G2, PFKFB1

Column: 41467_2024_48953_MOESM6_ESM.xlsx-Table_S3-5-Unnamed_960
Genes (5): GLP1R, H2BC14, IFNG, OR2T10, PFKFB3

Column: 41467_2024_48953_MOESM6_ESM.xlsx-Table_S3-5-Unnamed_961
Genes (5): BLMH, H2BC13, OR4K3, OR6M1, PFKFB2

Column: 41467_2024_48953_MOESM6_ESM.xlsx-Table_S3-5-Unnamed_962
Genes (5): DTX1, NFKBIE, OR2T11, PFKFB4, YBX1

Column: 41467_2024_48953_MOESM6_ESM.xlsx-Table_S3-5-Unnamed_963
Genes (5): DEFB4A, EHMT2, OR2T12, OR4K2, SAT1

Column: 41467_2024_48953_MOESM6_ESM.xlsx-Table_S3-5-Unnamed_964
Genes (5): DTX2, GNA14, NCAM1, PPP2R2A, SAT2

Column: 41467_2024_48953_MOESM6_ESM.xlsx-Table_S3-5-Unnamed_965
Genes (5): CASP8, CYP19A1, GNA15, OR4K1, RBM5

Column: 41467_2024_48953_MOESM6_ESM.xlsx-Table_S3-5-Unnamed_966
Genes (5): CASP9, CXCL2, GLIPR1, OR5H15, RPS4X

Column: 41467_2024_48953_MOESM6_ESM.xlsx-Table_S3-5-Unnamed_967
Genes (5): B3GALT1, CASP4, NARS2, OPRL1, OR5H14

Column: 41467_2024_48953_MOESM6_ESM.xlsx-Table_S3-5-Unnamed_968
Genes (5): CASP2, CXCL1, MAPK3, OSBP, RPS6KA1

Column: 41467_2024_48953_MOESM6_ESM.xlsx-Table_S3-5-Unnamed_969
Genes (5): DTX4, GNA11, HYI, MADCAM1, ZNF169

Column: 41467_2024_48953_MOESM7_ESM.xlsx-Table_S4-1-Unnamed_0
Genes (69): CENPV, DDX1, DDX21, EIF3A, ESYT1, FBL, H2AZ1, H2AZ2, HMGB2, HP1BP3, MECOM, MTDH, NACA, PA2G4, PABPC1, PARP1, RACK1, RPL10, RPL10A, RPL12, RPL13A, RPL14, RPL15, RPL17, RPL17-C18orf32, RPL18, RPL18A, RPL19, RPL21, RPL23, RPL23A, RPL24, RPL26, RPL28, RPL29, RPL3, RPL31, RPL32, RPL35, RPL35A, RPL36, RPL38, RPL4, RPL5, RPL7A, RPL8, RPL9, RPN1, RPS10, RPS11, RPS13, RPS14, RPS15, RPS15A, RPS17, RPS18, RPS19, RPS2, RPS23, RPS24, RPS7, RPS8, RPS9, RPSA, RSL1D1, SERBP1, SND1, TOP1, XRCC5

Column: 41467_2024_48953_MOESM7_ESM.xlsx-Table_S4-2-Unnamed_1
Genes (78): ADNP, ARID1B, CAVIN1, CBFB, CCT2, CCT6A, CDC42BPB, CDY2B, CHD4, CREM, CSNK2A1, CSNK2A2, CSNK2B, CTBP1, CTBP2, DDB1, DYNC1H1, DYNC1I2, FOSL2, GATAD2B, GTF2I, H4C1, HADHA, HCFC1, HDAC1, HDAC2, HNRNPF, HNRNPU, IMMT, JUNB, LMNA, MECOM, MRE11, MSH2, MSH6, NUP133, NUP160, NUP205, NUP93, PARP1, PFKP, PKP1, PLEC, PPP1CA, PPP1R9B, PRDX1, PRKDC, RAD50, RAN, RBBP4, RPS19, RRAS2, RSU1, RUVBL1, RUVBL2, SMARCA5, SMARCC2, SMARCE1, SMC1A, SMC2, SMC3, SMC4, SMCHD1, SON, STAG2, TBL1XR1, TJP1, TP53BP1, TRPS1, TSPYL1, UPF1, USP7, XRCC5, XRCC6, YY1, ZNF148, ZNF281, ZNF516

Column: 41467_2024_48953_MOESM7_ESM.xlsx-Table_S4-2-Unnamed_3
Genes (1229): A1BG, A2M, AACS, AARS1, AASDHPPT, AATF, ABCD4, ABCF1, ABI2, ACACB, ACAD9, ACAT1, ACAT2, ACLY, ACOT7, ACP1, ACTR1A, ACTR3, ADAM28, ADCY1, ADGB, ADGRV1, ADH5, ADI1, ADISSP, ADNP, ADPRS, ADRM1, ADSL, ADSS2, AFF1, AGK, AGPAT1, AHCY, AHDC1, AHI1, AHR, AHSG, AIFM1, AIMP1, AIP, AK1, AK2, AK9, AKR1A1, AKR1B1, AKR7A2, ALDH1L1, ALDH2, ALDH3A2, ALDH6A1, ALDH7A1, ALDH9A1, ALDOC, ALKBH5, ALOX12, ALPK2, ALS2, AMBP, AMDHD1, AMPD2, ANK2, ANKRD11, ANKRD6, ANP32A, ANP32B, ANP32E, ANXA1, ANXA11, ANXA2, ANXA5, ANXA7, AP1B1, AP1G1, AP2A2, APAF1, APBA3, APC, APEX1, API5, APMAP, APOA1, APOA2, APOA4, APOB, APOC3, APOE, APOH, APRT, ARF3, ARF6, ARHGAP9, ARHGDIA, ARHGEF17, ARID1B, ARL1, ARL2, ARMC3, ARMCX2, ARPC2, ARPC3, ARPC4-TTLL3, ARSA, ASPDH, ASRGL1, ATG16L2, ATIC, ATP10D, ATP1A1, ATP2A2, ATP2B2, ATP5F1B, ATP5F1C, ATP5PB, ATP5PD, ATP5PO, ATP6V1B2, ATP6V1E1, ATP8B1, ATP9B, ATXN10, ATXN1L, ATXN2L, ATXN7L2, B4GALNT2, BAP1, BCAP31, BCL11A, BID, BLVRA, BMPR2, BPIFB2, BPNT1, BRAF, BRAP, BRD9, BRI3BP, BRSK1, BRSK2, BSG, BTF3, BTNL2, BUB3, C4A, C4orf54, C8orf82, CAB39, CACNA1A, CACNG6, CACYBP, CAD, CALM1, CALR, CAMK4, CAMSAP1, CAMSAP3, CAMTA2, CAND1, CANX, CAP1, CAPNS1, CAPZA1, CAPZB, CARM1, CARS1, CASP3, CASP8, CBL, CBR1, CBR4, CBX1, CBX3, CCDC138, CCDC171, CCDC180, CCDC38, CCDC74B, CCT7, CD200, CD44, CDAN1, CDC37, CDC42, CDC42EP1, CDH2, CDIPT, CDK1, CDK3, CDK5RAP2, CDY1, CEL, CENPF, CEP295NL, CFAP69, CGGBP1, CHCHD3, CHEK1, CIAPIN1, CIP2A, CIRBP, CIT, CKMT1A, CLASP1, CLCN1, CLIC1, CLIC4, CLNS1A, CLTC, CLU, CMAS, CMPK1, CMTM1, CNBP, CNDP2, CNN3, CNTLN, COG6, COL4A4, COL7A1, COMMD10, COMMD3, COPE, COPS2, COPS3, COPS4, COPS5, COPS6, COPS7A, COPS7B, COPS8, COPZ1, COQ10A, COQ8B, CORO1B, CORO1C, COX4I1, CP, CPNE1, CPNE3, CPSF6, CPSF7, CPVL, CREBRF, CRKL, CROT, CS, CSDE1, CSF1R, CSK, CSNK2A1, CSNK2A2, CSNK2B, CSRP2, CSTB, CSTF1, CSTF2, CTBP2, CTRB1, CTSV, CTTN, CUTA, CUX1, CXCL8, CYB5R3, CYC1, CYLC1, CYLD, CYRIB, CYSLTR1, DAAM2, DAP3, DARS1, DAZAP1, DCAF12, DCAF5, DCAF7, DCHS2, DCTD, DCTN2, DCTN3, DCTPP1, DCX, DCXR, DDAH1, DDHD1, DDOST, DDX1, DDX17, DDX19A, DDX23, DDX39B, DDX46, DDX56, DDX6, DEK, DENND2B, DENND4A, DENND5A, DENR, DEPDC1, DGCR8, DHRS7C, DIABLO, DIMT1, DLD, DLST, DLX6, DMXL2, DNAH10, DNAH17, DNAJA2, DNAJA3, DNAJB8, DNAJC7, DNAJC8, DNAJC9, DNHD1, DNM2, DNMT3A, DNPEP, DNPH1, DOC2A, DOCK11, DOK1, DPH1, DPM1, DPP7, DPY19L4, DRAP1, DRC9, DRG1, DSG4, DST, DSTN, DTYMK, DUOXA1, DUS2, DUSP12, DUSP3, DUT, ECH1, ECHS1, ECI1, EDARADD, EDRF1, EEF1D, EEF1E1, EEF1G, EFCAB5, EFEMP1, EGF, EHMT1, EIF2B3, EIF2D, EIF2S1, EIF2S2, EIF2S3, EIF3A, EIF3B, EIF3CL, EIF3D, EIF3E, EIF3F, EIF3G, EIF3H, EIF3I, EIF3J, EIF3K, EIF3M, EIF4B, EIF4E, EIF4G1, EIF4H, EIF5, EIF5A, EIF6, ELAVL1, ELFN2, EMC8, EMD, ENOSF1, EPM2AIP1, EPRS1, ERC2, ERH, ERICH3, ERMN, ERP29, ERP44, ESD, ETF1, ETFA, ETFB, EVX2, EWSR1, EXOC7, EXOG, EXOSC2, EXOSC3, EXOSC4, EXOSC6, EXOSC8, F7, FAF2, FAM111A, FAM120B, FAM171A2, FAM47A, FANCB, FASN, FBL, FBLL1, FBLN1, FBXO22, FCGBP, FDFT1, FDPS, FEN1, FGA, FGB, FGG, FH, FHL1, FKBP3, FKBP4, FKBP5, FLAD1, FOXP2, FSCN1, FTO, GALK1, GANAB, GAR1, GATD3, GBA2, GC, GDI2, GGCT, GLO1, GLOD4, GLRX3, GLUD1, GLUL, GMDS, GNA13, GNAS, GNB3, GNGT2, GNL1, GNPDA1, GNPNAT1, GNRH2, GOT1, GOT2, GPHN, GPS1, GPX4, GRB2, GRPEL1, GRWD1, GSN, GSPT1, GSPT2, GSS, GSTK1, GSTM3, GSTO1, GSTP1, GTPBP2, GUCY2D, H1-10, H1-4, H2AC20, H2BC15, H3-3B, HACD3, HACE1, HACL1, HADH, HADHB, HAGH, HARBI1, HARS1, HAX1, HBA2, HBB, HDAC2, HDDC2, HDDC3, HDGF, HDLBP, HGH1, HINT1, HK1, HMGA2, HMGB1, HMGB2, HMGB3, HMGN1, HMGN5, HNRNPA0, HNRNPA1, HNRNPAB, HNRNPC, HNRNPH3, HNRNPM, HNRNPUL2, HOOK2, HP, HPX, HRG, HSD17B12, HSD17B4, HSP90AA1, HSPA1B, HSPE1, HTATSF1, IARS1, IDH3A, IDH3B, IDI1, IGFN1, IGSF23, IKZF2, ILF2, ILF3, IMPDH2, IQGAP1, IRAG2, IRF5, IRS1, ISG20L2, ISYNA1, ITGB1BP1, ITIH1, ITIH2, ITIH4, ITSN1, IVD, JAKMIP3, JPT2, KAT5, KCNH3, KCNQ5, KCTD12, KDM1A, KHSRP, KIAA1217, KIF18B, KIF3C, KLHDC3, KLHL1, KLHL3, KLK12, KNG1, KPNA2, KPNB1, KRT82, KRT9, KRTAP13-2, LAMB3, LAMP2, LANCL1, LANCL2, LAP3, LBR, LDAH, LDHB, LEPROTL1, LHX2, LIG3, LIMCH1, LIN7C, LLGL1, LMAN1, LNX2, LOC102723407, LOC102724594, LONP1, LOXHD1, LRPAP1, LRPPRC, LRRC59, LRRK2, LRTM3, LSM12, LTA4H, LUC7L2, LYPLAL1, MACF1, MACROH2A1, MAFK, MAGEA11, MALRD1, MANF, MAP4, MAPK1, MAPRE1, MARF1, MAST2, MAT2B, MATR3, MCCC2, MCF2L, MCM2, MCM7, MCTS1, MDH1, MDH2, MECOM, MED12L, MED6, MIB2, MKLN1, MMAB, MMS22L, MOB1A, MOB1B, MOB2, MPPED1, MRNIP, MROH8, MRPL2, MRPL46, MRPL58, MRPS10, MRPS22, MRPS23, MRPS26, MRPS27, MRPS31, MRPS35, MRPS7, MRTO4, MSH2, MT-ATP6, MT-CYB, MTCH2, MTHFD2, MTHFS, MTPN, MTTP, MUC20, MXD1, MYBPC1, MYCBPAP, MYH10, MYL12A, MYL6B, MYLK3, MZT2B, NAA10, NAA15, NAA50, NAA60, NACA, NAE1, NANS, NAP1L1, NAP1L4, NASP, NAXE, NBEA, NBEAL1, NCOA7, NCOR1, NCOR2, NDUFA10, NDUFA8, NDUFAF8, NDUFB10, NDUFS3, NDUFS7, NDUFS8, NDUFV1, NEB, NHERF1, NIPSNAP1, NIPSNAP2, NIT1, NKX2-1, NLE1, NMBR, NME1, NOC4L, NOLC1, NPC1L1, NPM1, NPM2, NPM3, NR1H4, NRBF2, NSMF, NSUN5, NTPCR, NUDC, NUDT15, NUDT16L1, NUDT5, NUFIP1, NUP160, NUP85, OAS1, OAT, OBSCN, OLA1, OR10G7, OR2T2, OR52B6, ORM2, OSBPL1A, OSBPL6, OSGEP, OTUB1, OTUD7A, PA2G4, PABPN1, PAFAH1B2, PAFAH1B3, PAICS, PAPPA, PAPSS2, PARK7, PAWR, PAX7, PAXX, PCBD1, PCBP1, PCCA, PCCB, PCDH15, PCDHGB3, PCMT1, PCNA, PCNP, PDAP1, PDCD6, PDCD6IP, PDHB, PDIA3, PDLIM1, PDLIM5, PDS5A, PDXK, PEBP1, PELP1, PEPD, PFAS, PFDN2, PFKFB3, PFN2, PGAM1, PGAM5, PGD, PGLS, PGM3, PGRMC1, PGRMC2, PHB1, PHB2, PHF20L1, PHGDH, PHOX2A, PIK3AP1, PIK3C3, PIN1, PIN4, PITHD1, PITPNA, PITPNB, PLAG1, PLBD1, PLCL2, PLEKHA1, PLEKHA6, PLOD3, PLPBP, PLS3, PLXDC1, PM20D2, PMPCA, PMPCB, PMVK, PNP, PNPO, POLDIP3, POLR2E, POLR2H, PPA1, PPIE, PPIF, PPIH, PPP1CA, PPP1CB, PPP1R3G, PPP2CB, PPP2R2A, PPP5C, PRAF2, PRDM11, PRDX1, PRIM1, PRIM2, PRKACA, PRKAG1, PRKAR2A, PRKCB, PRKDC, PRMT1, PRMT3, PRPF19, PRPF31, PRPH, PRPS1, PRPS1L1, PRPSAP2, PRR15, PRRX1, PRSS2, PRSS3, PSAT1, PSMA1, PSMA2, PSMA3, PSMA4, PSMA5, PSMA6, PSMA7, PSMB2, PSMB3, PSMB4, PSMB5, PSMB6, PSMB7, PSMB9, PSMC2, PSMC3, PSMC4, PSMC5, PSMC6, PSMD1, PSMD10, PSMD11, PSMD12, PSMD13, PSMD14, PSMD2, PSMD4, PSMD6, PSMD7, PSMD8, PSMD9, PSME1, PSME2, PSME3, PSMF1, PSMG1, PSMG2, PSPH, PTBP1, PTF1A, PTK6, PTPA, PTPMT1, PTPN11, PTPN5, PTPN9, PUF60, PWWP3B, PXDN, PYCR1, PYCR3, PYGB, PYGL, PYHIN1, RAB11A, RAB11B, RAB18, RAB1B, RAB21, RAB2B, RAB5C, RAB7A, RAB9B, RACK1, RAD18, RAD21, RAD23B, RALA, RALGAPA2, RALY, RAN, RANBP1, RAP1A, RASAL1, RASSF8, RBBP4, RBM15, RBM17, RBM25, RBM45, RBM8A, RBMX, RCC1, RCN2, RDH11, RECQL, RECQL4, REN, REV1, RFC2, RFC3, RFC4, RFC5, RHOA, RNF181, RNF2, RNH1, RNPS1, RO60, ROCK1, RPL11, RPL13A, RPL18, RPL22, RPL24, RPL27, RPL27A, RPL4, RPL7, RPL7L1, RPL8, RPLP0, RPN2, RPP30, RPRD1B, RPS10, RPS11, RPS13, RPS18, RPS2, RPS24, RPS3, RPS3A, RPS4X, RPS5, RPS6, RPS7, RPS8, RPSA, RRM1, RSF1, RSL1D1, RSU1, RTCA, RTCB, RTN3, RTN4, RTRAF, RUNDC3A, RUVBL1, RUVBL2, RYR3, SAE1, SAMD9, SAMM50, SAR1A, SARNP, SBDS, SCAP, SCARF2, SCLY, SCN9A, SDHB, SEC14L4, SEC14L6, SEC24B, SEC61A2, SEPTIN4, SEPTIN7, SERBP1, SERPINA1, SERPINA3, SERPINA9, SERPINB6, SERPINC1, SERPING1, SERPINH1, SET, SF3B4, SFXN1, SGTA, SHMT2, SHROOM3, SIGMAR1, SIK2, SKIC8, SKP1, SLAIN2, SLC12A5, SLC13A1, SLC14A2, SLC16A1, SLC22A9, SLC25A1, SLC25A11, SLC25A12, SLC25A23, SLC25A24, SLC25A3, SLC27A1, SLC39A11, SLC39A6, SLC3A2, SLC49A3, SLC4A1AP, SLC4A2, SLC4A7, SLK, SLX9, SMC1A, SMC2, SMC3, SMC4, SMG5, SMNDC1, SMS, SNRPA, SNRPA1, SNRPB2, SNRPN, SNTB2, SNX3, SNX5, SNX6, SNX7, SOCS6, SORBS2, SP110, SPANXB1, SPATA13, SPATA31H1, SPATA33, SPATA7, SPIN1, SPINK8, SRCAP, SRI, SRM, SRP54, SRPRB, SRRM3, SRRT, SRSF1, SRSF2, SRSF3, SRSF4, SRSF9, SSB, SSBP1, SSH1, SSR1, SSX4, ST13, STING1, STIP1, STK26, STOML1, STOML2, STRAP, STUB1, SUGT1, SULT1A2, SUPT16H, SURF2, SV2B, SYF2, SYNCRIP, SYNE1, SYNE2, SYNGR2, SYNGR3, SYTL2, TAB1, TACO1, TAGLN2, TALDO1, TAOK3, TARS3, TBCB, TBCE, TBR1, TCFL5, TECR, TET2, TF, TFAM, TFG, THADA, THAP11, THAP5, THEM6, THRB, THYN1, TIGAR, TIMM50, TIPRL, TJP2, TK1, TKT, TLDC2, TLN1, TLN2, TMA16, TMA7, TMED10, TMED2, TMEM106C, TMEM109, TMEM131, TMEM33, TMEM62, TMPO, TMX1, TNFRSF19, TNFSF12, TNPO1, TOMM22, TOR1AIP1, TP53BP2, TPD52L2, TPI1, TPM3, TPT1, TPTE2, TRAPPC3, TRAPPC4, TRIP13, TRIR, TRNT1, TRPC4AP, TRRAP, TRUB1, TSKS, TSLIG3B, TSNAXIP1, TSPAN9, TTC17, TTC4, TTLL9, TTN, TTR, TUBA1B, TWF1, TXNDC5, TYK2, UBA1, UBAP2L, UBB, UBE2D3, UBE2K, UBE2L3, UBE2M, UBE2N, UBN2, UBR3, UBXN1, UCHL1, UCHL3, UCHL5, UFC1, UGGT1, UMPS, UPF1, UQCRC1, UQCRFS1, URB1, USP4, UTRN, VAPB, VASH2, VAT1, VBP1, VCL, VDAC1, VDAC2, VPS18, VPS25, VPS26A, VPS33A, VPS35L, VPS54, VTA1, VTN, VXN, WARS1, WDR35, WDR45, WWOX, XPO5, YBX1, YKT6, YWHAE, ZBTB1, ZC3H11B, ZC3H15, ZDHHC3, ZEB2, ZFAND4, ZMYM6, ZNF160, ZNF207, ZNF236, ZNF394, ZNF418, ZNF442, ZNF574, ZNF609, ZNF652, ZNF696, ZNF706, ZNF740, ZNF75D, ZNF816, ZNF879, ZNRF2, ZSCAN20, ZSWIM6, ZW10

Column: 41467_2024_48953_MOESM7_ESM.xlsx-Table_S4-2-Unnamed_5
Genes (892): AATF, ABCD3, ABCE1, ABCF1, ABCF2, ACAA2, ACADM, ACO1, ACSL4, ACTB, ACTBL2, ACTC1, ACTL6A, ACTN4, ACTR1A, ACTR2, ACTR3, ADRM1, AFG2B, AFG3L2, AGPS, AHCTF1, AHNAK, AIFM1, AIM2, AIMP2, AKAP13, AKAP8, AKAP8L, ALDH18A1, ALDH1B1, ALYREF, AMD1, AP1G1, AP1M1, AP1S1, AP2M1, AP3B1, AP3D1, ARCN1, ARF4, ARHGEF1, ARHGEF2, ARHGEF28, ARID1B, ARL1, ARL6IP4, ARPC4, ATAD2, ATAD3A, ATAD3B, ATL3, ATP1A1, ATP2A2, ATP5F1A, ATP5F1B, ATP5F1C, ATP5ME, ATP5MF, ATP5MK, ATP5PB, ATP5PD, ATP5PF, ATP5PO, AURKB, BAG2, BANF1, BAZ1B, BCAS2, BCLAF1, BOP1, BRCA2, BRIX1, BSG, C19orf53, C1QBP, CAD, CALU, CAMK2B, CAMK2G, CAPN1, CAPN2, CAPNS1, CAPRIN1, CAV1, CAVIN1, CAVIN3, CBFB, CBLN4, CBX3, CCDC137, CCDC86, CCN1, CCNT2, CCT5, CCT6A, CD2BP2, CDC5L, CDCA7L, CDK1, CEBPZ, CENPB, CENPC, CFL1, CHAT, CHCHD3, CHD4, CHLSN, CIAO1, CIAO2B, CIRBP, CKAP4, CKAP5, CLINT1, CLK3, CLN3, CLTA, CLTC, CMAS, CNP, COL4A6, COPA, COPB1, COPB2, COPE, COPG1, COX20, COX4I1, COX5A, COX7A2, COXFA4, CPSF6, CPSF7, CRTAP, CSHL1, CSNK1A1, CSNK2A1, CSNK2A2, CSNK2B, CTBP1, CTBP2, CTPS1, CTR9, CYC1, CYFIP1, DAD1, DARS1, DCAF13, DCHS2, DCTN1, DDB1, DDOST, DDX1, DDX17, DDX18, DDX21, DDX24, DDX27, DDX31, DDX39A, DDX3X, DDX47, DDX49, DDX5, DDX50, DDX52, DDX56, DECR1, DGKZ, DHCR24, DHX15, DHX30, DHX9, DIMT1, DKC1, DNAJA1, DNAJA2, DNAJA3, DNAJB11, DNAJB12, DNAJB6, DNAJC9, DNM1, DNM2, DPM1, DPY30, DSP, DYNC1H1, DYNC1I2, DYNC1LI1, DYNLL1, EBNA1BP2, EED, EEF1A1, EEF1B2, EEF1D, EEF1G, EEF2, EFTUD2, EIF2A, EIF2S1, EIF3A, EIF3B, EIF3C, EIF3D, EIF3E, EIF3F, EIF3H, EIF3I, EIF3L, EIF4A1, EIF4A3, ELAVL1, ELOA, ELOB, ELOVL1, ELP1, EMD, EMG1, ENO1, EP400, EPRS1, ERCC2, ERH, ERLIN1, ESYT1, ESYT2, ETFA, EVPL, EWSR1, EXOSC10, EZR, FADS2, FAM120A, FAM186A, FAM193B, FAR1, FARSA, FASN, FAU, FBL, FGD6, FHL2, FIP1L1, FLII, FLNA, FLNC, FRMD6, FTSJ3, FUS, FUT8, FXR1, FXR2, G3BP1, G3BP2, GALK1, GANAB, GAPDH, GAR1, GATAD2A, GCDH, GEMIN4, GFPT1, GLUD1, GNA11, GNB2, GNL2, GNL3, GPATCH4, GPR179, GRWD1, GTF2I, GTPBP4, H1-0, H1-10, H1-2, H1-4, H2AC20, H2AC21, H2AX, H2AZ1, H2BC12, H3-3A, H3C1, H3C14, H4C9, HACD3, HADHA, HADHB, HAX1, HDAC1, HDAC2, HERC5, HFE, HK2, HLA-B, HLTF, HMG20A, HMGA1, HNRNPA0, HNRNPA1, HNRNPA2B1, HNRNPA3, HNRNPAB, HNRNPC, HNRNPD, HNRNPDL, HNRNPF, HNRNPH1, HNRNPH2, HNRNPH3, HNRNPK, HNRNPL, HNRNPM, HNRNPR, HNRNPU, HNRNPUL1, HNRNPUL2, HP1BP3, HPRT1, HRNR, HSD17B11, HSP90AA1, HSP90AB1, HSPA1L, HSPA5, HSPA8, HSPA9, HSPB1, HSPD1, IARS1, IDH3B, IFI16, IFT80, IGBP1, IGSF9B, IK, ILF2, ILF3, ILK, IMMT, IMP3, IMP4, INCENP, IPO9, IQGAP1, IQGAP3, JUN, KARS1, KCMF1, KDELR2, KEAP1, KHDRBS1, KIF23, KIF2B, KMT5A, KPNA2, KPNA6, KPNB1, KRI1, KRR1, KRT1, KRT10, KRT14, KRT16, KRT17, KRT18, KRT2, KRT4, KRT5, KRT6B, KRT7, KRT8, KRT9, KTN1, LAS1L, LBR, LDHA, LDHB, LENG8, LEO1, LGALS3BP, LIG3, LMNA, LMNB1, LMNB2, LMTK2, LRRC59, LTV1, LUZP1, LYAR, MACROH2A1, MAD2L1, MAGEB2, MAGED2, MAGEE2, MAP1B, MAP4, MAP7D1, MAT2A, MATR3, MAX, MCCC1, MCM3, MCM4, MCM6, MCM7, MDC1, MECOM, MGST1, MKI67, MOGS, MRPL11, MRPS15, MRPS21, MRPS22, MRPS34, MRPS5, MSH2, MSH6, MT-ATP6, MT-CO2, MTCH2, MTCL3, MTDH, MTREX, MVP, MYBBP1A, MYCBP, MYH10, MYH14, MYH9, MYL12B, MYL6, MYL9, MYO1B, MYO1C, NACA, NAMPT, NAP1L1, NAT10, NCAPD2, NCAPH, NCBP1, NDC1, NDUFA8, NDUFA9, NDUFS2, NDUFS3, NDUFS8, NES, NGDN, NHP2, NKRF, NLRC5, NLRP14, NNT, NOB1, NOC3L, NOL10, NOL6, NOL9, NOLC1, NOM1, NONO, NOP14, NOP2, NOP53, NOP56, NOP58, NPM1, NRP1, NSA2, NSF, NUCLEOLIN, NUDC, NUDT21, NUMA1, NUP107, NUP133, NUP160, NUP188, NUP205, NUP93, NUP98, NUSAP1, NXF1, OBI1, OSGEP, P4HA1, P4HB, PABPC1, PABPC4, PABPN1, PAF1, PARP1, PARPBP, PBRM1, PCBP1, PCDHGA9, PCK1, PCNA, PDCD11, PDCD6, PDE4A, PDHB, PDS5B, PDZD4, PFDN2, PFKL, PFKP, PGAM5, PHB1, PHB2, PHF6, PHGDH, PIGK, PIGT, PKM, PLEC, PLRG1, PMVK, PNN, PNO1, POLD3, POLDIP3, POLR1E, POLR2A, POLR2E, POLR2J, POLR2L, POP1, POU4F1, PPAN, PPIL3, PPP1CA, PPP1CB, PPP1CC, PPP1R13L, PPP2CA, PPP2R3A, PPP6C, PPP6R3, PPT1, PRKDC, PRPF19, PRPF3, PRPF4, PRPF40A, PRPF6, PRPF8, PSIP1, PSMB2, PSMC1, PSMC2, PSMC3, PSMC4, PSMC5, PSMC6, PSMD1, PSMD14, PSMD2, PSMD3, PSPC1, PTBP1, PUM3, PYCR1, PYGB, PYGL, RAB11A, RAB3GAP2, RAB5A, RAB8A, RAC2, RACK1, RAD21, RALY, RALYL, RAN, RANBP2, RARS1, RBBP4, RBFOX2, RBM14, RBM15, RBM15B, RBM28, RBM3, RBM39, RBM4B, RBM5, RBM7, RBM8A, RBMX, RCC1, RCN1, RCN2, RFC1, RFC3, RHEB, RHOT2, RING1, RIOX1, RMP64, RNPS1, RPA1, RPA3, RPAP1, RPF2, RPL10, RPL10A, RPL11, RPL12, RPL13, RPL13A, RPL14, RPL15, RPL17, RPL18, RPL18A, RPL19, RPL21, RPL22, RPL23, RPL23A, RPL24, RPL26, RPL26L1, RPL27, RPL27A, RPL28, RPL29, RPL3, RPL30, RPL31, RPL32, RPL34, RPL35, RPL35A, RPL36, RPL36A, RPL36AL, RPL37A, RPL38, RPL4, RPL5, RPL6, RPL7, RPL7A, RPL7L1, RPL8, RPL9, RPLP0, RPLP1, RPLP2, RPN1, RPN2, RPS10, RPS11, RPS13, RPS14, RPS15, RPS15A, RPS16, RPS17, RPS18, RPS19, RPS2, RPS20, RPS23, RPS24, RPS25, RPS26, RPS27, RPS27A, RPS27L, RPS29, RPS3, RPS3A, RPS4X, RPS5, RPS6, RPS6KA4, RPS7, RPS8, RPS9, RPSA, RRBP1, RRP1B, RRP8, RRS1, RSL1D1, RTCB, RTRAF, RUNX1, RUVBL2, SAFB, SAFB2, SAMHD1, SAP18, SAR1A, SART1, SCAF11, SEC11A, SEC13, SEC16A, SEC22B, SEC61A1, SEC61B, SENP1, SENP3, SERBP1, SERPINH1, SET, SF3B1, SF3B2, SF3B3, SF3B4, SF3B6, SFPQ, SFXN1, SFXN3, SH3BP4, SIPA1, SKIC8, SKP1, SLC16A3, SLC1A5, SLC25A10, SLC25A11, SLC25A13, SLC25A3, SLC25A5, SLC25A6, SLC2A1, SLC39A7, SLC3A2, SLC5A2, SLC7A5, SLU7, SMARCA1, SMARCA5, SMC1A, SMC2, SMC3, SMC4, SMTN, SND1, SNRNP200, SNRNP40, SNRPA1, SNRPB, SNRPB2, SNRPD1, SNRPD2, SNRPD3, SNRPE, SNRPF, SNW1, SNX9, SON, SPATA7, SPATS2L, SPCS2, SPCS3, SPTLC1, SPTLC2, SQSTM1, SRP14, SRP9, SRPK1, SRPRB, SRRM2, SRSF1, SRSF10, SRSF3, SRSF6, SRSF7, SRSF9, SSB, SSR1, SSR3, SSR4, SSRP1, STAU1, STT3A, STT3B, SUB1, SUCLA2, SUCLG1, SUCLG2, SUGP2, SUPT16H, SYNCRIP, TAF15, TARDBP, TARS1, TASOR, TBL2, TBL3, TBX4, TCOF1, TCP1, TECR, TFRC, THOC2, THRAP3, TIMM13, TIMM23, TIMM44, TIMM50, TJP1, TMED10, TMED5, TMED9, TMEM165, TMEM33, TMPO, TOP1, TOP2A, TOP2B, TOR4A, TP53, TPX2, TRA2A, TRA2B, TRAM1, TRIM21, TRIM25, TRIO, TRIP10, TRMT10C, TSLIG3A, TTC27, TUBA1A, TUBA1C, TUBA4A, TUBB, TUBB2A, TUBB2B, TUBB3, TUBB4B, TUBB6, TUBG1, TUFM, U2AF1, UBQLN1, UBR4, UBR5, UBTF, UHRF1, UPF1, UQCRC2, UQCRFS1, UQCRH, USP47, UTP11, UTP14C, UTP18, UTP4, VIM, VRK1, WDR11, WDR12, WDR18, WDR37, WDR46, WDR5, WDR62, WDR74, WDR82, XPOT, XRCC5, XRCC6, XRN2, YBX1, YBX3, YME1L1, YTHDF2, YWHAE, YWHAZ, ZC3H11A, ZC3H18, ZC3HAV1, ZCCHC8, ZFR, ZNF281, ZNF512, ZNF768, ZNF778, ZNF793, ZRANB2
